Paper: PMC4897544
Gene lists read by software from the paper's tables and supplementary files (Rummagene). Names were converted to human gene symbols, whatever the organism studied; row order is not kept.

Column: ISRN2014-214026.nxml--Formulation_code; ISRN2014-214026.nxml--Kinetic_profile_of_formulations
Caption: then diluted suitably, and analyzed spectrophotometrically at 254 nm, and percentage cumulative drug diffused (**Table 4**)  Diffusion kinetic profile of various formulationsNDesirabilityF1F2F3F4F5F6F7F8F9
Genes (7): F7, F9, F5, F2, ATP5PF, F3, F8
